Paper: PMC13812069 (part 3 of 8)
Source: Rummagene, which extracts columns of genes from supplementary tables. Genes are given as human symbols even where the study used another organism, and not in the table's order.

Column: 41467_2026_77781_MOESM5_ESM.xlsx-M13_Annotation-MyList; 41467_2026_77781_MOESM5_ESM.xlsx-M13_Annotation-Gene_Symbol
Genes (114): ERGIC1, AVEN, PDE1C, NAV2, AACS, SLC9A1, DNAJC7, CNBD2, DIDO1, IGFBP7, ORMDL3, TCF7L1, SRSF2, CDC45, ARF4, WBP2, DDX5, SNCAIP, ZFYVE28, BRD9, ARHGEF2, GTF2F1, NOL4, CDC37, GHITM, CCDC159, PAPPA, FBL, IRGC, PPP1R11, ARHGEF3, AMOTL1, AFF4, AK2, LRRTM3, OAZ2, ANKMY1, LSAMP, STARD9, BCL2L11, PHF1, CEP57, VPS37B, VAV3, PPP4R2, TNC, SYNJ2, ZFAND4, BCL11A, PNPLA8, PKNOX2, CEP85L, ADARB2, LUZP1, ZDHHC14, CARM1, CCDC57, CHN2, OSBP2, ZDHHC19, CDKN2AIP, SCAMP2, MARCHF8, CUL4B, FKBP7, IFNGR2, GRIK1, G3BP2, NGLY1, GRM3, LMBR1L, MOB2, ARAP2, RTN4, NTMT1, LIPE, HEATR4, TMEM184C, PDZD2, CD109, MRPS18B, SLC41A3, SPATA24, KXD1, GAB2, SF1, ZSWIM6, TCF20, CCER1, JMJD6, PGAP2, GLB1, CLMN, FAM181A, MEX3B, LATS2, SERTAD2, FILIP1L, SMG7, SPATC1, TEKT2, AMN1, CDYL, PRXL2C, ASIC2, SH3YL1, DNAJC18, MAST4, ANK2, AZIN2, ASF1B, FAM76A, NFX1, FLNB

Column: 41467_2026_77781_MOESM5_ESM.xlsx-M14_Annotation-MyList; 41467_2026_77781_MOESM5_ESM.xlsx-M14_Annotation-Gene_Symbol
Genes (433): SEC11C, DDOST, SIKE1, HDAC6, AP2B1, ANKRD60, NUP50, HBS1L, MYH14, GSN, SPINT2, MS4A12, PPP2R1B, EXPH5, RPL3, IDO2, SORCS2, GM2A, RYR3, PCCB, CNDP1, MRPL11, AP5M1, FBXW8, USP43, NPY, ERRFI1, NFIX, NEURL4, AP2A1, JAK1, PSMB4, LDHA, PPP2R5A, TMEM18, SOD3, IQCF5, KCNMA1, NOTCH4, ABCF2, KIFBP, CCDC186, CFAP298, LRP2BP, LRRC52, SEMA3B, MSS51, FMNL2, YTHDC1, DEDD2, PPP6R1, ALG9, CPE, SPA17, HNRNPAB, APOH, MYO15A, CTTNBP2NL, SLC16A1, NUDT3, PRKCD, HMGCLL1, NEXN, TMEM134, TTLL11, RHBDL3, PHKB, SLC9B1, PRSS58, ERP44, BRINP2, MTERF3, SPOP, GALNT18, ADD1, FHOD3, HSPA13, EXOC1L, EFHB, NPM3, JTB, MKRN1, CTNND1, TTYH1, EYA1, NRXN3, SV2A, CPEB4, AFAP1, SAP30BP, NAMPT, GNAO1, RPS5, PRR16, TNFRSF17, FAXDC2, RBM19, VASP, DCUN1D4, UEVLD, XKR4, STK38L, ACOT7, SDE2, PI4KA, SDK1, EXOC3, SLC35B3, CPEB2, DENND1B, DNAJC21, NID1, EVI5L, EIF2AK2, MTMR6, VPS13C, NECTIN3, P4HA2, FBLN1, ARHGEF26, YIF1B, CBLN4, CCDC152, TTC3, CACNA1E, HSF2BP, NPB, ADAMTS9, ARHGAP40, ADRB1, PIK3C2B, ACER2, IFT54, REXO1, PPP1R27, RAPGEFL1, PRKACA, SPHK2, NAGA, MED29, CDAN1, ODF2L, MCFD2, AGAP1, PLEKHG2, CYB5R2, GLT6D1, CLGN, PHC2, TENT5D, SLU7, TAFA2, ARHGEF33, TAF10, ELMO1, IQCN, MAGI3, IQSEC2, RABGEF1, KAT6A, CNTNAP4, PNKD, ADAMTS12, RAB36, RDH10, ACO2, SERPINA5, BPIFA3, TMEM43, GCNT3, PPIB, LMAN1, RILPL1, SLIT3, MOB3A, USP38, TSR1, TFAP4, CCSAP, TAX1BP1, LAPTM4B, SMARCAL1, CTR9, PCDH17, NUP98, EFHC1, MGAM, FAM219A, ATP13A4, NCOA6, RAB5B, SRCAP, DMTF1, SYTL2, NTRK3, RPS14, JKAMP, TRPC7, YPEL4, BCL7C, ANKRD13C, LRRC40, AIG1, GALNT6, NCAPD2, TMEM268, ACSL6, SEPTIN9, LYVE1, FCRL5, IRGQ, MAGT1, PLBD1, DCAF15, PHF21B, KCNQ3, TDRKH, HIPK1, HGF, SCUBE2, MSL1, MEIOB, OSBPL11, JADE3, XRN2, EED, ALPL, NAGK, TIMP2, FAM193A, SRRM4, RPLP1, NDRG2, CLHC1, CCNYL1, PSD, PSD2, CLSTN2, STRA6, TERF2, EXOC5, ATP5ME, SDF2L1, EP300, NLRC5, TOPBP1, VPS51, STX17, SHC4, GSTP1, SLC25A26, MAP2K6, JHY, BEND6, TCN2, VPS9D1, DAPK2, DHX32, GRIK4, KIF27, AGPAT2, RNASEH2C, AMMECR1L, PNMA1, CDKN2B, TG, FBXO15, EYA4, GSR, ODF4, STAM2, PPFIA4, LRRC56, POLR3GL, DACT1, CABCOCO1, SPCS1, MVB12B, TATDN3, USP13, KDM4C, IL17RD, KLHL12, SMPD4, TCEA3, ILRUN, TADA2A, SLC39A11, GSTA2, EIF2A, CPD, HSCB, RAPGEF2, USP19, MPZ, STAC2, FAM110A, MYOCD, SEPSECS, NCKAP1L, PARP16, CEP131, SLC4A7, SP100, CCDC97, PRPSAP2, AATF, ACSL5, IVNS1ABP, NR4A3, SAMD4B, MNT, HMGA1, TFIP11, CDC73, PPIL2, TDRD3, GNAZ, ASB5, IL4I1, UBAP2, CAST, PAQR3, CLASP1, MPIG6B, ST6GALNAC3, LRRC31, GABPB1, FAM78A, CD83, ZXDC, UBE2G1, NADSYN1, USP3, GMFG, EIF3C, GTF3C1, GTSF1, PPP6R2, RAB11B, TBR1, PROM1, SUCO, BDH1, PACC1, CACNA2D4, SULF2, GLT1D1, LRRIQ4, RECQL5, KMT2D, GOLGB1, TMC5, HMGCR, ATP1A3, ZBTB21, CDC50A, MYH4, RBFOX3, TACR1, FERMT2, IVD, PDE12, NDUFA11, MRPL23, MIA2, MARK2, PPM1B, SHANK3, MPI, GPM6A, KDF1, DNAJB11, ILDR2, MILR1, CABP1, DCTN6, ASB2, PTPRT, CDH20, NRBP2, LRRC59, CACNA2D3, NMU, SLC16A10, PET100, ADAMTS14, HHAT, THAP6, MSI2, LARP1B, STK40, B4GALNT2, ITGA9, NALCN, DCAF4, RAB3B, DCAF6, OSBPL1A, MKRN2OS, RFT1, TNP2, CPLANE1, MYH9, HDGF, MED9, EMC3, PISD, AKR1B10, ZMIZ2, TMEM106A, DLEC1, TBCCD1, SH3PXD2A, CHKA, ANKRD26, PIGP, SLC3A1, TMEM98, HERC4, SZRD1, ZFYVE1, SLC28A2, DDX56, DCN, UBL3, HERC1, SERAC1, LASP1, HNF4A, CLIP2, SH3GL2, TMIGD3

Column: 41467_2026_77781_MOESM5_ESM.xlsx-M15_Annotation-MyList; 41467_2026_77781_MOESM5_ESM.xlsx-M15_Annotation-Gene_Symbol
Genes (267): LTN1, AGPAT3, FAM81B, VWA3A, RNF138, TTLL8, CCDC116, CDV3, AK8, DCDC2C, SOX30, HERPUD2, SPAM1, GPX4, SPATA46, CPNE5, GFI1B, TSKS, ETV2, CFAP100, LONRF1, EPB41L3, LYZL6, AKIRIN1, CDC14A, DRAM1, LHX2, BSDC1, ELL, MBD3L1, FSTL4, TOR1AIP1, RRP1B, OSBPL9, DDX20, TEX26, CLU, BTBD9, PSMF1, SH3RF2, IQCF1, BAG5, PCF11, SPATA21, HSPA1L, CDC14B, MLF1, SH3GL3, ADTRP, FBXO34, ABHD2, NABP1, SPACA9, RETREG3, SAXO1, CAP2, DNAJB2, AKAP3, TTLL3, ASB8, LPP, DCAF1, DYNLL2, DNAJA4, VWA3B, IQGAP2, GSKIP, PRDM11, SLC66A2, IQCE, ZNRF1, SLC6A6, HOOK1, TRIM17, ETNK2, RETREG1, IPO5, KLF4, TRIM36, KIF21B, ETNK1, CXXC5, CLK4, RNF144A, GPAT4, SUN5, CCDC70, DYRK4, PAQR5, UBE2J1, HDAC11, RGS22, CARHSP1, SPACA1, REEP6, SPACA6, VASH2, SLC39A13, ACR, CSMD2, FRAT2, SGF29, ODF1, CLIP4, ACTL7A, IQCF6, LRRC27, WASHC3, SPATA19, TENT5C, SSX2IP, PCMT1, KLF17, TJP3, FAM107B, TRIM66, CDKN1C, CTNS, CAPZA3, MANBA, LRRC74A, NPAS3, MSI1, TEKT3, CAMK4, CDC34, CCDC28A, ZRANB1, CCDC33, TRAF4, UBXN8, KCNIP2, SPATA6, PDE4A, DCUN1D1, TMEM86A, TMEM270, CLCN3, LNPK, ACTRT3, TTC23L, CD37, FAM76B, TBATA, RGSL1, SGSM2, ARID3A, OSBPL10, HABP4, VARS1, DDHD1, CYLC1, CHD5, ODF2, AKAP1, DKKL1, AKTIP, CCDC187, FANCD2OS, ACRV1, CFAP20, BANF2, TOB1, OSER1, ZMIZ1, RNF44, ZFAND3, PSD3, SUN3, ST6GALNAC2, MEX3C, SOFU1, HMGB4, SPAG4, GPCPD1, PFN3, RSPRY1, TLE3, ARHGEF39, MAPRE3, PPM1A, PRKAG2, CSNK1G2, OTUD4, ANKEF1, LRRC9, LRRC8B, KIF2B, CDKN3, SLC36A3, PROCA1, TEKT5, AKAP4, LRRD1, KDM2B, DACT3, ACTRT2, MAP1LC3A, PFKFB2, PIP5K1B, SPATA18, GAPDHS, ISG20L2, ASB17, MRC2, TEKT1, OAZ3, GSG1, CCIN, CADM4, ZFHX2, MNMIP1, CCDC63, RFTN1, RANGAP1, TFAM, TPPP2, TSSK4, RFX1, OTUB2, ZBBX, TNP1, MORN3, PRR30, SACK1E, PICK1, LRRC72, LRTM3, RBBP6, MS4A5, CLPB, FHL5, CBY1, LEMD1, SPATA7, MICOS13, SPATA3, LZTS2, CST8, OPLAH, EDNRA, SLC35A5, MAP4, MARCHF10, RNF168, GPD2, CBY3, PGK2, PTP4A1, PRSS55, P2RX3, CCDC179, USP25, ANKRD9, ALLC, CYLC2, CCDC196, CBY2, TTLL10, SVOP, GCC1, TNFAIP2, PPP2R2B, CD55, SLC44A5, PAQR7, ENAH

Column: 41467_2026_77781_MOESM6_ESM.xlsx-Venn-Unnamed_3
Genes (341): CIMAP2, GARIN5B, POU2AF3, NHERF2, FAM236A, GARRE1, DYNLT2, OR51L1, TAAR1, PTGES3L, DNAAF11, H2AC7, CFAP144, DYNLT5, ELAPOR1, IFT25, RAB43, CIBAR1, F8A1, SLC10A5, IHO1, ARK2C, SAXO4, PVRIG, SPMIP8, DYNC1H1, VSIG10L2, SAXO5, IFT56, KLRC4, PCDHGA4, TAS2R39, FZD10, TMDD1, TMEM272, PRAMEF12, UTP25, EEIG2, OR2T29, MAS1L, TLR9, LDAF1, OR14C36, OR6C2, EEIG1, CPHXL, EEF1B2, FHIP1A, PERCC1, NKX2-1, TP53RK, NTAQ1, COXFA4L3, C1orf116, SPATA31A6, SIRPB1, C10orf71, C6orf58, PABIR2, PDLIM5, NPY2R, CIMIP4, OR4K3, MEIOSIN, SOX2, IRAG2, CIMAP1D, ADORA2A, RNF148, CIBAR2, KLK9, SPMIP7, MLNR, POLR1H, BACC1, HTD2, CRYAA, OR1A1, PPT2, P2RY4, MEF2B, TMPPE, SPMIP9, XIRP1, OR2M2, PTGR3, OR51A4, MAB21L2, NKX1-2, GARIN3, MATCAP2, METTL13, OR11G2, ODAD4, HYCC2, OR2F1, OR6T1, GPR32, GNG14, TRA, DYNC2I1, PPP1R14A, KBTBD13, UNCX, ELAPOR2, OR13F1, HSPA8, CD207, OR2A25, SLC5A3, KLRK1, OR4P4, CIMAP1B, CFAP210, NPAS4, GARIN5A, ATP5MJ, GIMAP1, MAGEA10, GPR21, CXCR3, PALM2AKAP2, KTI12, ODAD1, ADORA3, KIR2DL5A, OR8B8, PCDHB16, OR2AJ1, BPNT2, GP5, ZNF713, H2AC25, OR8K3, ZPR1, CEP20, LBX1, H2BC26, PSMA8, TSSK1B, GARIN1B, LHFPL7, GPR101, OR1F1, MISFA, CIMAP3, TMEM42, RACK1, CIMAP1A, USP17L13, DYNLT2B, TRAPPC14, KRABD1, HYCC1, CLECL1, GARIN4, SPMIP10, FHIP1B, ATOSA, DRD1, GOLM2, CENATAC, HOXD4, BHLHA15, SPATA31A3, PCDHGB1, OR52E2, CMKLR2, ATOSB, MBD3L3, KCNA4, HNRNPA1L2, SNURF, OR6B3, DYNC2I2, SIGLEC11, AFG2B, CIMIP2C, SELENOO, ATP6V0C, CFAP251, APOBEC3F, CRACDL, YJU2B, SERPINA1, OR10R2, NME2, CFAP119, RPRM, ANKRD34C, C19orf38, DNAAF10, ODAD2, CEP295NL, ARL14, CNKSR3, CPNE6, OR4A15, SKIC8, C5orf15, DNAI7, KRT71, PRICKLE4, GNG10, PCDHA10, OR5B3, DUSP29, PPP3R2, FHIP2B, ENTREP2, EID3, GFUS, CMTM1, BLTP3B, SPMIP11, SPMAP2, NTN3, SPMAP2L, C21orf91, CXCL2, IZUMO1R, EEF1AKMT4, PCDHA8, UQCC4, S100A7, PABIR1, OR10G7, METTL25B, BLTP3A, OR6J1, OR52I2, OR5B12, OR10S1, BCL2L2, CIMIP2B, C1orf56, FHIP2A, OR5D13, PYURF, TMT1A, PCDHA7, POLR1G, OR2T27, ZNG1B, LOC102723407, CD2BP2, PEDS1, P3R3URF, OR5H1, C1QTNF5, GPR75, GKN1, SPATA31D1, THSD8, RNASE9, PILRB, GBA1, S100A5, NPVF, OR7G2, CCL16, CABP2, SYNJ2BP, TAMALIN, NPPB, SKIC2, DNAI4, DNAAF6, ZNF764, NALF2, UQCC5, GPR52, SLX9, NTMT2, RTL10, OR5K3, NUP62, OR56A4, KASH5, SIT1, PMCH, KATNIP, SPMIP1, SKIC3, PDF, AFG2A, ANKRD33, PRSS3, CIMAP1C, GJA9, LOC102724560, FABP2, CYP51A1, C11orf65, FASTKD5, GJA10, CYP4A11, OR13C2, BTBD8, SLX1A, SSTR1, OR4C45, PALS1, OR52W1, GARIN2, VN1R1, CFAP91, HOXA10, FASLG, TTLL13, EZHIP, PCDHA4, OR6C1, OR2M5, GJB4, OR7A17, OR52P1, NHERF1, DNAI3, ZNF395, CHMP1B, ZNG1A, OTOL1, CIMIP2A, ODAD3, SLITRK1, NALF1, GPR84, OR3A3, LYSET, ZNF511, C21orf140, ENTREP1, OR10AD1, SIGLEC12, NHERF4, ZNF670, DEFB116, ERVFRD-1, CEP43, PI3

Column: 41467_2026_77781_MOESM6_ESM.xlsx-Venn-Unnamed_4
Genes (609): TRIM72, SLC2A14, APOL4, TIGD1, KCNJ1, NLRP6, LIN54, LILRA1, ZSCAN4, AIPL1, TMEM121, G6PD, SPATA31F1, A1BG, SLFN14, EIF4EBP3, HAMP, GABRR2, PCDHB4, ANGPTL5, NLRP2, FDPS, S100A2, KIAA0040, AQP6, CHST15, PRKACG, KIF4B, MIXL1, ZNF75A, FAM111B, UGT2A3, OVOL3, ZNF432, ADRA2C, ANGPTL8, GPR171, ZNF571, ZNF821, CPT1B, HTR3E, NHERF4, TNNI2, ZNF620, EDN2, UCP1, SP5, ZFY, OPN4, FAM47B, UBE2L5, IGFL1, TMEM74, KRT20, MTCP1, VPS25, MAGEB17, ZSCAN16, ZNF197, SPDYE4, ZNF451, DEFB114, ZNF551, DDTL, MYLK2, ZNF517, GRK1, PARP15, TUBB2B, FOXF2, ZNF846, STX5, NDNF, NLRP8, ACSF3, ATF3, IFT70A, CCDC22, ZNF665, TMPRSS3, SPON2, ZNF579, SCAND3, EFCAB13, KLK15, PHGR1, TGFBR3L, UBE2B, DSG1, ZNF180, CSN1S1, TDRD15, DPM1, PDYN, KIR2DL4, DYNLT2, NXPE1, TCEAL2, CCR10, PYHIN1, ZNF490, KRT40, WNT16, PHF11, PRR14L, ZNF304, AFMID, MRFAP1L1, CELA2B, IGLL1, SCHIP1, SLFN12, ZNF570, KRTDAP, GCSAML, RPL24, PTGS2, CSNK1A1L, AKR7A3, NPY5R, KLK3, TMEM167A, ZNF530, ARID3C, ZNF410, URAD, CHRND, DHRS2, APOBEC3A, RABL2B, C1R, KRT3, LCE5A, KRT24, ITLN2, ADH6, RPL13, ZP4, ZNF726, SERPINA6, KRT73, LILRB5, ERAP2, SPG7, ZNF84, SIGLEC5, GLYATL3, ZNF341, ZNF354C, CXCL5, FOXI3, APOBEC3G, CTRB2, KLRF2, EPHX3, CASP5, SLC22A6, CLTCL1, FXYD3, CFHR5, SIGLEC6, GNRH2, NODAL, ELSPBP1, CST9L, KRT26, FCRL1, PALM2AKAP2, CYP2D6, TAAR2, KRT16, EIF1AY, MS4A8, ROPN1B, KCNK9, ZNF132, CALCB, KLKB1, IL26, FAAH2, ZNF267, TRIM65, LGALS13, PAGE4, AMELY, IFI16, TBL1Y, KCNJ5, ZNF92, CLEC9A, CBLL2, ZNF555, SCAMP3, CSH2, KCNK17, GP2, ADH1A, C1GALT1C1L, LEUTX, SCGB3A1, ZNF350, ANKRD30BL, HOXA1, FPR2, RHBDL1, ZSCAN23, CCDC190, MOGAT3, PGA4, ADAMDEC1, FAM133A, XKR3, LEAP2, ZNF615, ZNG1A, NR2F1, CPXM2, PABPC3, EXD3, ZNF875, OTP, MUCL3, ANKRD23, ZNF768, KRT34, NSMCE4A, CCL19, PAEP, TMLHE, CDC14C, RPS6KA4, LRRC8A, SIRPB2, LRIT1, BCL6B, FPR1, DCAF4L1, TRIM15, GPX2, SLCO1B3, GKN2, XAGE5, GARIN6, PSMG3, HTR1E, PRAM1, CLPSL1, PNMA5, ZNF77, ZNF436, ADAM7, OR4K1, SPINK9, ZNF71, ZNF524, CLEC2A, CEACAM19, DUOX2, OTOR, SUPT4H1, GK3, ZNF146, MYL11, GPSM3, ZNF233, ZNF749, PCDH8, ZNF501, PGLYRP2, CT47C1, GPHRA, XAGE3, ZDHHC22, NOX5, CYP3A43, AP4B1, RBMXL2, SERPINA1, MMP3, IGFL4, ZNF224, DGCR6L, CPNE7, FTCDNL1, HERC5, ZNF540, NLRP4, AKR1C1, ZNF418, NEFL, APOBEC3H, PPY, DNASE1, NT5DC4, IL19, ZNF701, TRIM77, AREG, MTMR8, DEFB135, CYP21A2, ZNF121, VAMP3, BOLA2B, CFD, ZNF283, TRIM10, CEACAM8, ZSCAN9, NPW, SERPINA9, PAGE3, TPRX1, UBE2D2, PLAAT4, H2BC5, ZNF560, TEX52, KRABD4, AZU1, SLITRK6, ZNF337, RTL9, ZNF493, TIGD6, ZNF195, PPP1R17, NUDT8, TFAP2B, CD69, AGR2, CYP4F11, ADH1B, CA5B, NALF2, YAE1, CHI3L2, ZNF778, ZSCAN32, CD200R1L, TSPO2, PSMB11, KRT75, KCNJ14, S100P, UGT2B7, WDR74, ZNF703, ZNF735, IQCF3, DIRAS3, ZNF83, ELF3, ZNF160, HOXA13, ANKRD30A, TGOLN2, TTBK2, ZNF91, FAM9B, ZNF460, ZNF671, AADACL4, ZNF736, RPS4Y2, MROH6, TIMM10B, CHST6, GJB6, GHRHR, MUC7, ZNF257, ZNF679, PPP1R1B, PGBD4, FHIP1A, SOX21, CHRNG, GRP, CRYGB, IL20, LYPLA1, CCL13, GJB1, ZNF112, ZNF324, KLK4, CCL18, TFDP3, CEACAM4, ROBO4, GBP6, ZNF674, F9, ZNF528, IRX1, ZNF385A, AFG2B, ZNF280A, ZNF852, SLC7A10, ZNF616, FCN3, XKRX, ZNF708, KIAA0319, SPATA33, KIAA0586, CRYGS, ZNF595, ZNF140, ACTL8, CD163L1, CCL23, PATE4, VAMP7, S100G, CCNP, IL22, ECEL1, ZNF43, ZNF623, VNN2, ZP1, TCEAL4, ZNF706, SCNN1G, ZNF639, ZNF689, ZNF440, SYNGR2, PNMA6E, FOXP3, ZNF512B, H2BW1, TBPL2, NLRP11, CALHM4, CGA, TAF1L, CA2, ZNF606, CMTM2, DCAF12L2, PPP4R3C, RPS4Y1, FGB, SPAG11B, B3GALT9, ZNF101, PRAP1, RNF212B, ASGR2, RGR, TLR10, IRF4, MS4A6A, OVCH1, SIRPG, FRMD1, ZNF28, IFIT5, ABCA8, IL17C, IRX4, ZNF268, KLK5, ZNF577, TNFRSF11B, ZNF596, KRT36, ZNF415, ZNF546, TNMD, ALOX15B, RHEX, AGER, VPS28, HTR3D, LRRC32, ZNF256, ZNF556, B3GNT4, GPR37L1, ASNSD1, TRABD2A, OAS1, NLRP7, SLC17A3, ZNF226, RPS3A, ZNF429, MGAM2, MYCL, ZNF853, TSPAN10, FEZF1, PBLD, SHOX, ZNF773, SIGLEC9, WNT7B, THAP10, PMP2, ZNF134, CETP, ERVMER34-1, MOAP1, H1-8, ZNF740, TMEM179B, FAM9A, ETFB, TFAP2C, RESP18, ZNF680, FCGR2A, CTSV, NOTO, ZNF529, ZNF543, FCRL4, PHPT1, CD300E, MEPE, ZNF107, ZSCAN31, TBXT, IFI44L, TUBB, GNGT1, ZNF808, ASCL1, GALNT5, PLXNB3, SACK1C, BPIFB3, ZNF790, SLC25A52, ZNF593OS, ZNF136, ZNF627, ZNF33A, TGIF2LX, PTGIR, ZNF682, CSRP3, ARHGAP36, NOBOX, G6PC1, H2BC18, NMB, ZNF835, CYP4V2, ZNF425, TEX13C, SPANXN2, SRSF8, ACTC1, MPC1L, ZNF837, PNLIP, PAGE1, HMGN4, NOXA1, ZNF562, ARSD, ZNF169, SLC2A4RG, TMEM229A, ZNF557, HSD3B7, FAM120AOS, GNB3, OAT, TNNC2, RAX, ACKR1, LAD1, ZNF311, GABRE, KRT78, H2BC11, ZSCAN5A, GATD3, S100A8, ZNF619, FABP9, ZNF599, FOXD1, ARSH, ZNF552, AKR1C2, GTF3C2, AMY2B, MAGEA8, LCN12, SCGB1D2, ZNF217, TRIM22, CLDN20, LDHAL6A, RHCE, ZBED8, APOL2, SERPINB6, RAB25, NLGN4Y, ZNF33B

Column: 41467_2026_77781_MOESM6_ESM.xlsx-Venn-Unnamed_5
Genes (828): ZCCHC13, IFITM10, SAMD1, ENOPH1, CLDN5, AFP, ZFP42, RFLNB, RPS15A, ORC1, ELOVL1, UNC5CL, SMIM45, HOXD3, RNF181, OPA3, CTDSP1, CEBPA, CRIPT, EEF1D, TRPC5OS, H4C16, MT-ND5, COQ3, SPMIP1, CD7, MYMX, EGR4, UCN2, ACKR3, PCARE, NOTUM, HSD11B1, LIPT2, CD79A, CPEB1, CALHM5, DUT, LGALS2, RPS26, UBE2C, ARHGAP21, ANO2, ZCCHC12, SETD1A, ADRA2B, PPP1R26, UGT3A1, NHSL3, NGB, UQCC4, DUSP2, MGAT3, GGT1, ATP2B2, SRA1, DAND5, PCOLCE, MYBPHL, DND1, PTGDR2, DNASE1L1, SERPINB13, AURKC, FAM131B, MSLN, TEX28, TNF, POLR2L, COX7B2, RPRML, HES5, TRAIP, ARSI, DVL3, KRT76, ARMH2, RAB11FIP1, ALDH2, NBDY, MARVELD1, CCDC127, SNX24, PLN, OR5A1, TRAPPC1, FAM240B, MPV17, MT-ND3, SOX8, COQ9, LRRN2, CCDC194, CCR2, MT-ND4, GPR173, SFTA2, KRABD5, PADI3, TPI1, TMEM86B, CRIPTO, ARB2A, H3C1, SPATA45, PABIR3, SUB1, CHCHD1, ASPNAT, FBXL8, ZFTRAF1, PIN4, HSD17B8, PTAFR, KLHL35, SUSD2, METAP2, PVR, OR4C3, BMAL2, BLTP2, BMP8B, KRT8, TGM4, IRX2, ENHO, USH1G, COX6B2, MT-ND6, RCN3, MUCL1, C2CD4C, GPR20, CTAG2, CALHM1, GPR68, BASP1, NRN1, POM121L2, H2AB3, SDR9C7, SHLD1, MPZL3, NFKBIL1, FBXO27, SUOX, FAM222A, PRCD, BTBD17, USP27X, F7, KCNK7, LSMEM1, MRPS33, BTNL2, PDZK1IP1, C2, GAPT, CASP1, TNNT2, FAM110C, CCR5, MRPS35, CDC42EP5, RAD54L2, IL3RA, MAPRE1, IL31, PHLDA3, SMIM17, TNNI1, TMEM171, LGALS1, GMCL1, IHO1, HSPA1A, SPTBN4, NRTN, VAPB, UQCC5, COL7A1, TLCD2, FOXL3, TOR4A, PNMT, TINAGL1, VMAC, KIF7, CLIP3, FGF23, ATP6V1G2, BLOC1S2, GSTA3, CCR1, CEACAM3, YJU2B, SUPV3L1, CLCNKA, SELENOW, ZBTB6, AMDHD2, SMPDL3A, CES5A, AGRP, H2BC6, RAB9B, BMAL1, CIMIP1, TUSC2, STRIT1, CCL4, RSPH4A, AWAT2, DMRTC1B, CTSK, MND1, TRIL, DYNLT4, ACOT4, VCF1, TOP6BL, PSMD7, FEV, LRRC3, NME4, ERFL, SELENON, TNNI3, BDKRB1, S100A9, CBLN1, CALM2, RPS25, TRIAP1, TBCA, PAQR4, CPB2, MS4A10, LIPM, CABP5, KIF17, IL1A, EPX, LRRN4CL, APOL6, SFTPC, APRT, MT-ND4L, DNAJB4, TMEM89, CDKN2A, CIMAP1C, LIF, TRIM38, AVPR1A, SMAGP, H2BC1, CCZ1, LSMEM2, NUTF2, CIMAP3, CIDEB, KLF1, CEP15, EMILIN3, TINCR, PNMA8C, ANKRD7, PRR15, BLOC1S4, KRT79, RNPS1, SMCO1, EVX1, APOLD1, MRPS26, KCNA7, RSPH10B, NPM2, WDR97, LBX2, MYL9, STYXL2, MRM1, LY6E, PYURF, ZXDB, BPIFB2, POU2AF3, GPR15LG, CFAP97D2, LUZP4, LELP1, SH3BGRL3, KNSTRN, CHTF8, SLC71A1, CHIT1, SMIM12, TUBB6, GPR45, TBX21, KCNS1, H2BW2, KCNJ13, TIFAB, EVA1B, SMIM31, EID2B, PSMC6, EMX1, FAAH, MYH1, TRPM5, PIERCE1, MT-ATP6, NUDT16L1, SFTPD, PPP1R16A, UBTD2, TAP1, CALML3, ARHGAP39, TMPRSS11B, GLO1, GHRL, SLC6A13, GPR150, TH, SLC25A5, PGP, SPMAP2, GALP, TEX53, GPR162, SPAAR, CCNL2, TMEM123, ERFE, IQCC, ARTN, RPL10L, MTFP1, ASIC5, PACSIN2, SMIM30, ENO1, SPTSSB, ARL14EPL, SMIM8, SLC25A44, TMEM120A, GPX1, UBE2M, HAVCR1, MT-CO3, REEP4, KBTBD6, MRTO4, B3GALT6, GK2, AQP2, RPS6, DCAF13, MTCL2, IFNGR1, ABRACL, NATD1, OTUD6A, NUS1, SET, TIGD5, RNF41, APLN, EBI3, MIF4GD, MAP3K11, AFM, RGP1, NAP1L5, VPS33B, APOF, MCRIP1, TMEM35A, ERLN, NDUFS5, NT5DC3, LHFPL7, RTL8B, SP6, MCUB, IGLON5, EQTN, LILRA5, CERCAM, ELAPOR1, CACNG1, ARL4C, SOX12, ACHE, GPR88, KANTR, PRR35, MRPL1, LRRC55, NANOG, TMEM151A, ZCCHC18, ZPR1, DEGS2, NINJ2, NKAPL, EID1, MAG, FZD9, GNG4, CELA3A, FGF18, CISD3, HSP90AA1, SCN2B, DVL1, EBP, ESF1, SLC6A14, CHMP6, ASCL2, XRCC4, BIRC3, TMEM170B, LRRC75A, OR4K5, PRRG2, RHOH, ATP2B3, KCNA1, DDX21, FCER1G, MUC5AC, TIMM9, HNRNPD, KIR3DL1, SMIM10L2A, FGF4, ZFAND6, ACOT6, NOPCHAP1, FBXL15, B4GALT2, HAP1, RASD2, ADAM32, A4GNT, PHLDA1, MYOCOS, RHD, CD93, TGM6, SMPX, SLC22A12, RPL41, DLK2, GNAQ, CFHR3, SGCB, RRS1, IL18BP, TNFRSF13C, DRGX, GJA4, SMIM19, MCL1, RPL11, TSLP, LRRC26, PRR29, RING1, DQX1, GNAI2, HINT2, SPAG7, GSTT2, SNRPD2, SOX3, FREY1, MYH8, CFAP251, RAP2B, ENAM, EDN1, RASSF10, TMEM115, SLC35G3, MRPL57, IQANK1, ABHD14A, ATP5PB, NEURL3, GATA1, BLTP1, PLCXD1, ATP5MK, MRPS12, AK6, LYRM2, ZNRD2, CCR4, MALSU1, TEKTL1, CRYGC, CD302, MT-CO2, KRT6A, HSD17B6, MT-CO1, MAD2L1, TUG1, ODAD1, RPL34, FAS, RPL21, SMIM18, CD79B, ANAPC15, HMGN2, KCNJ9, SLC17A9, A2M, WFDC13, NCK1, MANF, GAS1, BARHL1, NDUFB11, BHLHE22, ASB9, CTXND2, BRD3OS, MRPL50, IER3IP1, LEFTY2, HELT, TTR, INHBC, CDK11B, GIPC3, ADAMTS4, DVL2, ATP23, CDKN1B, RNF222, RHOC, NEU4, PYCR3, ANKRD36, PRM1, TRAPPC6A, PCP4L1, RPL36A, EPO, KLF16, WFDC9, ERICH5, MT-ND2, VWC2L, GSTM4, LYPD8, SVBP, GUCA2A, MSMO1, MUC3A, FAM3D, IFT25, OR4N4, FDX1, COA5, IL10RB, SOCS2, EOLA1, SLC75A1, THBD, RPL14, SFN, SUSD3, PGA5, LCMT2, NDUFC1, POLR2H, FAM236D, GARIN4, SOCS3, NAT14, HRCT1, TUSC1, OTOP2, CHST4, MDK, ZIC3, GNG8, CLEC3B, SMIM3, ATAD3A, UBC, SLC30A1, MAGEB5, CRLS1, NPM1, HSPA2, HOXD9, PRTN3, GPR39, HES7, SMIM33, TMEM169, HMGN1, FAM170B, SPMIP11, CAV3, CIMIP2A, ANAPC7, NEUROG1, CCDC89, PNPLA2, NUP62CL, TPPP3, DTX3L, MOV10, DUSP4, G6PC2, DUSP9, CHRD, H4C8, SNX22, PTGDS, TIMM10, GCHFR, ARL5C, ZSCAN5B, PARP10, CNBP, IMP3, KCNE1, GCGR, MYL12A, MTA2, S100B, NCBP2AS2, XRCC1, UFSP1, SEPTIN4, PKP3, LCAT, H4C9, TAX1BP3, SMPDL3B, PLD4, LEFTY1, RAB29, BANF1, IER3, ISG15, SHISA3, CFAP68, DDX19B, ALG10B, RPL18A, SLPI, ZFAND2A, PLA2G2D, LYRM4, MED31, FXYD2, BARX2, SAXO5, TMSB15A, COIL, IL22RA1, SCART1, TAF7, MYH6, RPF1, LCN2, SHISA2, TTC33, CCDC51, RTP2, TBX19, TACO1, SPMIP9, SBK2, CFC1, MTARC1, SLC51B, SMIM20, SLC10A3, CCDC74A, TBX22, ARF1, SPMIP10, CYCS, LRRN4, CCDC117, GPX6, RPL39L, MAGEB2, ABTB3, ATXN3, ASPRV1, FLOT2, SIX5, LIMA1, MTF1, SNAPIN, FZD8, MOSMO, HSFY2, METRN, MCOLN1, TMEM126A, PIM2, HRH3, CCDC92B, GSTA5, YIPF1, UQCRFS1, CD164L2, FAM240A, SOCS4, IRF2BP1, RHOV, COX6B1, CTXN1, KCNJ8, FZD5, GTF2F2, EXOSC4, SOX17, SSB, DHFR, COX6A1, SAMD10, CCL22, TMEM82, OLIG1, SCT, PROB1, LGALS9, CD300A, LYNX1, HAPLN2, RPLP0, INPP5K, CD226, FAM229B, MT-ATP8, NUPR1, LTA, ZDHHC11, HSPB7, MOSPD3, DCXR, AKAIN1, SMIM11, POMK, WNT10A, CRB3, ATP5F1E, ZBTB43, FAM47C, FAM131C, ASMT, FAM217B, HOXB2, ZFR2, PCDH7, NUDT2, TAL2, CLCA2, AQP3, PPP1R3G, NUPR2, B9D2, TMEM255B, CTXND1, RAB33A, SELENOV, MRPS16, NPPC, GCSAM, LHX1, SAC3D1, KNCN, EMP1, SPATA31F3, UCN, OR2A14, FBXO22, SOX18, ATRAID, GFRA4, FGF17, NICOL1, CLXN, SS18L2, TUBA1B, GPRIN1, RD3, TMEM92, CCL1, DMWD, CCL5, MAGEE1, TMEM179, MAP3K15, PRSS51, DEFB1, PRRX2, KCNE3, NUDT19, GBP2, SLN, MZB1, SPINK13, APOA2, IL10, DDX52, HMX1, HRK

Column: 41467_2026_77781_MOESM6_ESM.xlsx-Venn-Unnamed_6
Genes (421): KERA, OPN1LW, LGALS7, CABP4, ZNF282, CAMLG, UCN3, LIN28A, BEX5, ZNF232, ZDHHC11B, CD8B, HLA-DQB1, FAM209A, SBK3, MMP23B, ZNF783, SLITRK3, CCDC74B, WNT11, CHCHD2, ZNF70, DMBX1, ZNF383, TSPY3, APOC3, SLC25A6, ASTL, KCNJ11, BARHL2, TEX19, ULBP2, F2RL1, KLHL33, PNMA6F, HLA-DMA, ASIP, ZNF20, ACOD1, MST1, GPR63, LRRC53, ZNF485, ADCYAP1, MS4A2, JPH3, SRRM5, ITPRIP, KRT7, CCKAR, KCNA10, PRR9, ZNF572, PSPN, H2AC12, BTC, ZNF239, TMEM269, CTRB1, FLG2, EXOSC6, HLA-B, DPPA3, SPATA31E1, ZNF461, RGS16, PRRT1B, RBP2, KRT39, NLRP10, HLA-DQA2, MMP10, FAM43B, LDHAL6B, TAC4, INSL5, ZNF683, TXN, MYMK, SHISAL2B, MICB, PTH, LHFPL5, ZNF211, RTN4R, ZNF775, RHOU, GPIHBP1, PPP1R3D, RBM4, LRTM2, SIGLEC8, H1-7, LTB4R, HSFY1, H3-4, RAET1G, SYSRN, DIPK1B, RHOXF1, FOXA1, NR2E3, MUC2, AWAT1, ALG10, GDF5, INSM1, ZNF513, CA14, OPRPN, GVQW3, IFITM2, H1-3, CD59, ZSCAN30, ZSCAN5C, TLE7, H1-10, HLA-DMB, CLDND2, KITLG, CLEC4A, ZNF697, CD24, CLEC20A, SLITRK4, TREML2, CA9, NT5C1A, HCAR1, FGF22, WDR77, OXT, LRRC37B, UBD, HOXB7, PLA2G2F, FBN3, COL10A1, KLK13, BTNL8, ZNF367, S1PR4, ESM1, ZNF471, MYH16, MUC6, RFPL3, IGFBP1, C1QL4, HLA-E, TRAPPC2L, PRDM12, ZBED11, CYP11B2, AMIGO1, SERPINA11, ANXA8L1, DCDC1, B3GNT7, RLN3, CSF3, H1-5, CYP27C1, SBSN, JMJD8, ATOH7, GJB7, ZNF24, ZNF428, ASMTL, GPR87, CLTRN, RNF8, HS3ST6, RABL2A, TMEM239, RAB39A, ZNF74, FCER1A, FFAR2, GALR1, SEC14L6, SULT1C4, ZNF467, TP53INP2, PNLIPRP3, CTAG1A, MUC19, RSPH10B2, DUSP26, HOXD11, IQCF2, TMEM170A, FGF5, SLC22A9, ZNF844, ANKS4B, CLDN34, GALNT8, H2AB2, KCNA2, CH25H, PTK6, ATP6V0E1, FBXO48, NKX2-8, PABPC5, NOAZFP, ZNF629, IL11RA, LYPD1, SIGLEC15, PDE2A, ZNF624, HLA-DPB1, RNF26, SEH1L, SERPINB4, SLC22A10, SMKR1, CD1D, FKBP1B, ZNF705B, SLC16A8, TPTE2, HLA-DRB5, LRFN3, RPL26L1, MED20, MAGEF1, SLC2A11, H2BC9, MRPL33, ZNF358, RAD21L1, ZNF705A, METTL2B, PRND, NEUROD2, OTX1, HRC, KISS1, ZNF597, SLC22A11, CENPB, PRDM13, CYP26C1, ZNF558, CLDN6, FAM180B, GLI4, ZNF879, LOXL4, AMY2A, PRF1, CLPSL2, SLC39A7, KRT32, KIAA0753, HRNR, MLANA, SPIB, SMLR1, KCNJ15, PAX4, TEDDM1, SAPCD2, OR2AK2, FUT5, GBP1, HLA-DPA1, NPY1R, CYP1A1, IL1B, GPC2, CYP2A13, CEACAM18, LY9, VIP, GPR22, FOXL2, ANKRD30B, DMRTC1, CDX1, ISX, TMEM200C, ZNF717, DKK4, ZNF536, ZNF774, BBS12, PHOX2A, ZNF324B, GUCA2B, FABP7, TMEM225B, KIFC1, SPIN2A, CYP4F2, LDOC1, ZNF79, MUC12, RGL4, CPO, PCDHB14, SCD5, GORASP1, FOXE1, SYNPO2L, FAM177A1, LRRTM2, RRAD, SLC30A10, UGT2B17, ALX4, PCDHB1, ZNF331, CD99, ZNF202, GP9, GDF3, HLA-DOB, FAM180A, GRXCR2, HSFX3, PVALEF, SPATA31D3, KRT74, PCDHB9, ASPDH, TNFSF18, SCD, IFIT1B, ZNF316, CXCR6, CCL20, UGT2B4, ISL2, GON7, P2RY8, DEFB134, DHRSX, KRT85, CLEC2B, B3GNT6, NDUFA13, IL17REL, RNASE7, ZNF510, SNORC, SGO2, BTNL9, GPHB5, CARD8, SSX1, SNTN, TP53INP1, ZKSCAN4, REM2, PITX3, CYSRT1, FAM177B, CCZ1B, NAT16, FCGR3A, CLEC1B, TYRP1, MYH3, CLDN17, MICA, PEAK3, PRLHR, KRT81, KCNK18, DPEP2NB, ZNF25, TMEM52B, PNMA2, UGT2B15, ANKRD40CL, ZNF534, SP9, LY6G5C, SIX3, GPR83, HAND2, PROK1, TUBA3C, ARGFX, ZNF135, BPIFA2, NUTM2G, MRGPRE, CALHM3, LRRC37A2, ZNF347, MSX1, ZNF408, IL21, DEFB126, ZFP82, ODAPH, ZNF32, CCT8L2, SLC60A2, NBPF4, WDR88, MAP2K7, ARL17A, RTL8C, SPINT4, PCP2, BTN3A1, CHURC1, ZFP92, CA4, SPATA31A1, CLDN4, ZACN, IGSF22

Column: 41467_2026_77781_MOESM6_ESM.xlsx-Venn-Unnamed_7
Genes (70): EEF1G, RPL17, ZFP91, ALDOC, SNX15, PPP1R37, MUC20, TEN1, TUBG1, GP1BB, TMEM203, MON1B, GPR4, TLR6, TEX261, RPL26, SPEM1, KCTD14, GPR174, MED7, DBNDD2, RBFA, HAUS7, WBP1, GPR142, CCRL2, IL33R, CDK3, BORCS7, FAM50B, IRF9, AMT, CIMIP3, TMEM247, CEP43, SPEM2, ZFP41, RDH5, LRG1, CTXN2, EIF4A1, GPRASP1, SLC35E2B, PTGR2, MS4A7, JPT2, SENP3, PLSCR3, TSTD1, HNRNPA1, HSD17B1, PIGS, GTF2H4, KCNK4, IHH, ENDOU, ITGB3, SKOR1, CHERP, TRIM6, BDKRB2, GPR141, ARHGEF18, ISY1, SOSTDC1, RAB5C, EGFL8, TGIF2, ALKBH6, SLC35E1

Column: 41467_2026_77781_MOESM6_ESM.xlsx-Venn-Unnamed_8
Genes (64): CDCP2, ARB2A, OR8S1, VCF1, ZFTRAF1, MBL2, NAA60, OR3A1, ZBTB9, BLTP1, RD3L, EEF1AKMT2, UMAD1, MYZAP, PRSS33, CCL15, MTCL2, PCK1, CCL27, TMX2, AARSD1, UBE2V1, ZBED1, ABTB3, KIAA0408, ZNF512, PRSS53, ZNF8, TP53I13, IGFALS, BRD10, ALDH4A1, ATRIP, KLK8, ZNF662, NHSL3, ZNF503, CXCR1, ZNF772, REPIN1, LCN9, INS, ZNF709, NTF4, SULT1C3, ZNF174, BMAL1, TICAM2, CPLX3, ZNF581, PRRT2, SPATA31F3, DNAAF19, CYP2C19, SERPINA3, FAM53B, DERPC, ACTA1, HAPLN4, BMAL2, ZNF286A, ELL3, TMEM151B, BEND5

Column: 41467_2026_77781_MOESM6_ESM.xlsx-Venn-Unnamed_9
Genes (137): GJD3, RAD51D, SLC39A3, OR4D2, TMEM102, CD300C, CALML4, XK, NDUFV2, PMIS2, MOB3C, ECSCR, OR9K2, HNRNPUL2, HOGA1, ANKRD66, LIPT1, AKT1S1, RPS10, HIGD2A, GSTT1, MALL, RASA4, MPV17L, SSTR2, SMIM7, RNF125, PRR32, XCL1, MARS2, OR10K2, RAMAC, MICOS10, PHOX2B, MRPS24, EGLN2, GPR61, ZBTB8A, PRR33, PLEKHO2, NGRN, DCSTAMP, LANCL3, UBQLNL, PAQR8, AMELX, VAMP2, RPTN, RAB4B, HTR1F, RETN, C1QTNF3, ARL6IP1, ANGPTL3, CLN5, FKBP11, TEX12, MSTO1, OC90, KCTD4, TMED7, FAM170A, RSKR, ARPIN, ANKRD39, TEX50, NDUFA7, TRIM39, SMG8, MTLN, RTL4, SLC25A51, TMED6, GPRASP3, BBS1, SCRT2, ORAI3, NOL12, OR13D1, CRIP1, TREML1, GIMD1, IRS4, SYTL5, ARPC4, PTX4, CERS1, ZBTB12, ANKHD1, FOXQ1, BECN2, ABCB6, SARNP, TMEM278, BBS5, CYBB, ORM1, BMI1, PEG3, NAT8, BLOC1S1, FXYD1, SERF1A, ATP5PO, EEF1E1, ODAM, GTF2A1L, MCHR1, ZC2HC1B, MED22, SPTSSA, LY75, SPEM3, PRDX2, CCDC169, MRPS6, ITPRIPL2, TMEM205, COX8C, COA8, RTL1, OTC, GSTM1, EPPIN, FNIP1, KCNA6, SOD2, GPR15, ZBTB8B, NAGLU, TUBB, RHO, OOSP1, CDKL3, TMEM80, RWDD3, SRP19
